Paper: PMC5030287
Gene lists read by software from the paper's tables and supplementary files (Rummagene). Names were converted to human gene symbols, whatever the organism studied; row order is not kept.

Column: DataSheet_1.docx-2-VBM; DataSheet_1.docx-2-VBM_1; DataSheet_1.docx-3-VBM; DataSheet_1.docx-3-VBM_1
Caption: Click here for additional data file
Genes (6): ASAH1, C6orf15, CFP, FUT1, SYNM, UBXN11

Column: DataSheet_1.docx-4-SBM; DataSheet_1.docx-4-SBM_1; DataSheet_1.docx-5-SBM; DataSheet_1.docx-5-SBM_1; DataSheet_1.docx-5-SBM_2; and 2 more
Caption: Click here for additional data file
Genes (5): ASAH1, C6orf15, CFP, FUT1, SYNM
